Source: Rummagene, which extracts columns of genes from supplementary tables. Genes are given as human symbols even where the study used another organism, and not in the table's order.

Genes (205): ACTR3, S100A6, TUBAL3, RPSA, MYH9, SLC3A2, NQO1, EIF3A, ACTN1, SERPINE2, DNAJB11, NUCLEOLIN, ALDH3A1, FBN1, COL1A1, CCT4, PXDN, EEF1G, USP7, CCT2, COL4A2, DDX6, RAN, HSPA5, TNXB, RPL10A, CCT3, PCOLCE2, DHX9, LAMB1, NAP1L1, DKK1, PGK1, ACLY, KHDRBS1, HSP90AA1, KATNAL2, COL18A1, APLP2, MDK, BASP1, UBA1, C8B, TTN, MET, UVSSA, NUMA1, GPC1, SDCBP, SNRPE, VCP, TFPI, RPS3, HSP90AB1, CD9, COL2A1, PTMA, FAT1, SLC35A4, H4C1, NOTCH3, LTBP1, MYO1B, ATIC, APOC3, SPTAN1, PGM1, COL15A1, CFL1, MVP, VIM, MASP1, PSMD2, LRRC31, CLTC, CBR1, PYGB, G6PD, IQGAP1, APOM, AKR1B10, SMOC1, CLU, PSMD13, RELN, DMBT1, COL5A1, EPHX1, FASN, APOE, TLN1, SPP1, TCP1, CFH, SPTBN1, UGDH, SNRPD3, C1S, LMNA, EEF2, GDF15, ITIH2, CLEC11A, PLEKHA7, ADAMTS13, LGALS3BP, PLOD1, PLEC, NAMPT, GAPDH, ACTR1A, PRSS23, THBS4, EIF3F, PRPF19, NRP1, SEC23A, THBS1, APOA1, HSPA1L, FGG, NPTX1, SEMA3B, CCT8, FBN2, EIF3M, ALPL, ASS1, HNRNPA3, RPS5, EEF1A2, S100P, CCT7, ILF2, TINAGL1, BMP1, SRPX, RAB21, LAMC1, FOLR1, FLNA, CCN2, GANAB, GPX3, FLNB, LAMA4, TUBA4A, AHCY, C1R, EFEMP1, HSPG2, SDC4, SFPQ, LAMA5, FBLN1, KRT18, F13A1, CLIC1, COL6A1, AGRN, CLSTN1, PPIA, VPS35, SDC1, SERPINE1, TUBA1B, MYL6, FERMT3, TGFBI, EEF1B2, S100A11, NPLOC4, TGFB1, NPM1, RARRES1, CCT6A, SRPX2, ANXA1, LTBP4, COL7A1, PKM, C3, ALDH1A1, HNRNPK, LOXL2, IGF2R, COL12A1, TNC, APOB, NONO, S100A4, EEF1D, CCT5, NID1, PSAP, FCGBP, LGALS4, FN1, APOA2, LAMA1, APP, LDHB, ACTN4, PSMB5, STON2
Column: JEV2-10-e12031-s002.xlsx-proteinGroups_MIHA_vs_97L-Gene_names
Caption: Supporting Information  Click here for additional data file

Genes (67): TNXB, FLNB, VIM, EFEMP1, ALDH1A1, NUCLEOLIN, CCT3, UBA1, CCT4, TGFBI, PKM, HSP90AA1, LAMB1, FLNA, UGDH, COL6A1, TFPI, IGF2R, THBS1, APP, TCP1, BMP1, ACTR3, HSP90AB1, LGALS4, EEF2, FN1, LTBP4, LAMA5, APLP2, LAMC1, FASN, CCT6A, FBLN1, EEF1G, ITIH2, TLN1, AHCY, NOTCH3, RAN, ACLY, CCT5, LGALS3BP, GAPDH, F13A1, C3, HSPG2, FGG, DHX9, CCT7, CLU, CLTC, TUBA1B, APOB, AGRN, NPM1, COL12A1, SPTBN1, SFPQ, LMNA, ADAMTS13, CCT2, MYH9, PPIA, VCP, THBS4, CCT8
Column: JEV2-10-e12031-s003.xlsx-MIHA_VS_97L-Gene_names
Caption: Supporting Information  Click here for additional data file

Genes (63): PSAP, KRT18, SERPINE1, SDC4, PCOLCE2, CFH, TUBAL3, FBN1, C1S, PRSS23, MVP, EEF1D, AKR1B10, FCGBP, C8B, SPTAN1, HSPA5, RPSA, LOXL2, HSPA1L, H4C1, LTBP1, PLOD1, FBLN1, MDK, TNC, LAMA4, G6PD, GANAB, COL2A1, TTN, PLEC, ALDH3A1, GPC1, ACTN1, NAP1L1, SERPINE2, SLC3A2, CLSTN1, C1R, SNRPD3, S100A4, SRPX, COL1A1, ACTN4, SDCBP, NAMPT, USP7, FAT1, S100A6, MYL6, PYGB, APOM, HNRNPK, ANXA1, VPS35, LDHB, DKK1, S100P, MET, PGK1, COL18A1, NID1
Column: JEV2-10-e12031-s003.xlsx-97L_Unique-Gene_names
Caption: Supporting Information  Click here for additional data file

Genes (10): COL7A1, CCN2, RELN, SEMA3B, EIF3A, SPP1, APOE, APOA2, PRPF19, APOA1
Column: JEV2-10-e12031-s003.xlsx-MIHA_Unique-Gene_names
Caption: Supporting Information  Click here for additional data file

Paper: PMC7890557
